Paper: PMC12965172
Source: Rummagene, which extracts columns of genes from supplementary tables. Genes are given as human symbols even where the study used another organism, and not in the table's order.

Column: peerj-14-20885-s004.xlsx-padj0_05-Gene_name
Genes (2425): AARS1, AATF, ABCA1, ABCA5, ABCB10, ABCB4, ABCC2, ABCC3, ABCC4, ABCD2, ABHD5, ABHD6, ABI3, ABL2, ACAA2, ACACB, ACADM, ACER2, ACLY, ACOD1, ACOT13, ACOT9, ACOX3, ACP3, ACSF3, ACSL3, ACSL6, ACSM3, ACTMAP, ACTN1, ACTN4, ACTR3, ACTRT2, ACVR1B, ACVR1C, ACVR2A, ADA, ADAM19, ADAM23, ADAM28, ADAMTS10, ADAP1, ADAT2, ADCY3, ADCY7, ADGRE1, ADGRE2, ADGRE3, ADGRG1, ADGRG5, ADGRL1, ADPRH, AFF3, AGAP1, AGAP2, AGFG2, AGK, AGMAT, AHCTF1, AHR, AIFM1, AIM2, AK3, AK4, AKNA, AKT3, ALDH18A1, ALDH2, ALG1, ALG13, ALG8, ALG9, ALOX5, ALOX5AP, ALPK1, ALPL, ALS2CL, ALYREF, AMFR, AMPD2, ANG, ANGPTL6, ANK3, ANKRD13B, ANKRD22, ANKRD28, ANKRD37, ANKRD42, ANKRD50, ANKRD6, ANLN, ANO9, ANP32E, ANTXR2, ANXA2, ANXA4, ANXA6, AOAH, AP2B1, AP2S1, AP3M2, APBA2, APBB3, APEH, APH1B, APLP2, APMAP, APOBEC3C, APOBEC3D, APOBEC3F, APOBEC3G, APOBEC3H, APP, AQP3, ARAP2, AREG, ARG2, ARHGAP11A, ARHGAP11B, ARHGAP12, ARHGAP18, ARHGAP24, ARHGAP35, ARHGAP42, ARHGAP5, ARHGEF1, ARHGEF11, ARHGEF40, ARHGEF6, ARHGEF9, ARL13B, ARL4A, ARL5B, ARMCX1, ARMCX4, ARRB1, ARRDC4, ARSK, ARV1, ASAH1, ASAH2B, ASF1B, ASPM, ASXL2, ATAD2, ATAD5, ATF3, ATF6B, ATN1, ATP10D, ATP1A1, ATP1A3, ATP1B3, ATP2B1, ATP2B4, ATP5F1A, ATP5F1C, ATP5F1D, ATP5MF, ATP5MGL, ATP5PF, ATP6V0A1, ATXN1, AURKB, AUTS2, AVPI1, AXIN2, B4GALT2, B4GALT5, B9D2, BACH1, BAG3, BAIAP2, BAK1, BANF1, BARD1, BASP1, BAZ2B, BBOF1, BBS2, BCKDHB, BCL11A, BCL2, BCL2L11, BCL2L12, BCO2, BCORL1, BCR, BEST1, BEX2, BEX5, BICD1, BIN2, BIRC5, BLK, BLM, BLMH, BLTP1, BNIP1, BNIP3, BOD1, BOLA3, BORCS5, BRAF, BRCA1, BRCA2, BRDT, BRI3, BRI3BP, BRIP1, BSG, BTBD19, BTG1, BTG2, BTK, BTLA, BTN3A1, BTN3A2, BTN3A3, BUB1, BUB1B, C12orf42, C12orf57, C12orf75, C17orf107, C18orf54, C19orf38, C1QA, C1QBP, C1orf162, C1orf21, C2orf15, C2orf66, C5AR1, C5AR2, C6orf120, C9orf153, C9orf72, CA13, CA2, CACNA1I, CACNA2D2, CACYBP, CADM1, CALCRL, CALM1, CALM3, CALML4, CAMK2G, CAMKK1, CAMSAP2, CAP1, CARHSP1, CARM1, CARMIL3, CARNMT1, CASK, CASP10, CASP3, CASP4, CASP7, CASP9, CASZ1, CATSPER1, CBLB, CBX5, CCDC124, CCDC141, CCDC149, CCDC150, CCDC167, CCDC88A, CCL2, CCL20, CCL24, CCL4, CCL4L2, CCL5, CCNA2, CCNB1, CCNB2, CCND3, CCNE2, CCNF, CCNYL1, CCR4, CCR5, CCR6, CCR7, CCRL2, CCSER2, CCT6B, CD14, CD160, CD163, CD1D, CD2, CD200, CD200R1, CD24, CD27, CD274, CD28, CD300A, CD300E, CD300LB, CD300LF, CD38, CD3D, CD3E, CD3G, CD40LG, CD52, CD55, CD6, CD69, CD79A, CD79B, CD83, CD86, CD8A, CD8B, CD93, CD96, CDA, CDC20, CDC25A, CDC25B, CDC25C, CDC42BPB, CDC45, CDC6, CDC7, CDCA2, CDCA3, CDCA5, CDCA7, CDCA7L, CDCA8, CDK1, CDK10, CDK14, CDK2, CDK5, CDK6, CDKL5, CDKN1A, CDKN2A, CDKN2C, CDKN3, CDR2, CDS1, CDT1, CDYL2, CEBPA, CEBPB, CEBPD, CENPA, CENPE, CENPF, CENPH, CENPI, CENPK, CENPM, CENPN, CENPO, CENPP, CENPQ, CENPU, CENPV, CENPW, CEP126, CEP15, CEP170, CEP41, CEP44, CEP55, CEP68, CEP70, CEP78, CFAP210, CFAP36, CFAP68, CFAP96, CFD, CHAF1A, CHAF1B, CHD1, CHD2, CHD3, CHD6, CHEK1, CHI3L2, CHID1, CHKA, CHMP1B, CHMP2B, CHMP6, CHN1, CHPT1, CHRNA10, CHST12, CHST15, CIMAP1C, CIP2A, CIRBP, CIT, CITED4, CKAP2, CKAP2L, CKAP5, CKS1B, CLASP1, CLCF1, CLCN3, CLCN6, CLDND2, CLEC10A, CLEC17A, CLEC2B, CLEC2D, CLEC4A, CLEC4D, CLEC4E, CLEC7A, CLIC2, CLIC3, CLIC5, CLMN, CLN5, CLN6, CLN8, CLSPN, CLSTN1, CLSTN3, CMAS, CMC2, CMTM4, CNDP2, CNST, CNTLN, COA3, COG4, COG7, COL10A1, COMMD4, COMMD5, COQ10A, COQ2, COQ9, CORO1A, CORO2A, COTL1, COX5A, COX6A1, COX6B1, COX8A, CPEB4, CPM, CPNE2, CPQ, CPSF4, CPT1A, CRADD, CREBRF, CREG1, CREM, CRISPLD2, CRK, CRLF2, CRTAP, CRY1, CRYBG3, CSF1, CSF2RA, CSF2RB, CSF3R, CSGALNACT1, CSKMT, CSRNP1, CST2, CST3, CST7, CSTA, CTCF, CTH, CTNND1, CTSH, CTSO, CTSW, CTSZ, CTTNBP2NL, CUBN, CWF19L2, CX3CR1, CXCL1, CXCL10, CXCL11, CXCL16, CXCL2, CXCL5, CXCL9, CXCR3, CXCR5, CXCR6, CYB5D1, CYB5R1, CYBC1, CYBRD1, CYCS, CYP11B2, CYP27A1, CYP2S1, CYP2U1, CYRIA, CYSLTR1, CYSLTR2, CYSTM1, CYTH3, D2HGDH, DAGLB, DAPK2, DAPP1, DARS2, DCAF4, DCLRE1A, DCLRE1C, DCP1B, DCPS, DCTPP1, DCUN1D3, DDI2, DDIT3, DDIT4, DDX21, DDX31, DDX3Y, DDX60, DEAF1, DECR1, DEDD2, DENND11, DENND1C, DEPDC1, DEPDC1B, DFFB, DGAT2, DGCR8, DHCR24, DHRS3, DHX32, DHX34, DIAPH3, DIP2A, DIPK1B, DLEC1, DLG3, DLG4, DLGAP5, DLL1, DMC1, DMXL2, DNA2, DNAAF11, DNAAF9, DNAH17, DNAJB1, DNAJB4, DNAJB9, DNAJC13, DNAJC6, DNASE1, DNHD1, DNMBP, DNMT1, DNPH1, DOCK5, DOCK7, DOK3, DOLPP1, DORIP1, DPAGT1, DPP3, DPP4, DPYD, DRAP1, DRC10, DRC8, DSC2, DSCC1, DSE, DSN1, DSP, DST, DTHD1, DTL, DTX3L, DUSP1, DUSP14, DUSP16, DUSP3, DUSP4, DYNC2H1, DYNC2I2, DYNLT3, DYRK3, E2F1, E2F2, E2F3, E2F7, E2F8, EAF2, EBF1, ECH1, ECHS1, ECT2, EDN1, EEF2K, EFCAB12, EFHD2, EFNB1, EFNB2, EGR1, EGR3, EIF1, EIF1B, EIF2AK3, EIF2AK4, EIF2S2, EIF3C, EIF4EBP1, EIF5, EIPR1, ELAPOR1, ELAPOR2, ELL2, ELL3, ELP6, EMILIN2, EMP1, ENC1, ENDOV, ENGASE, EOMES, EPB41, EPB41L3, EPB41L5, EPN2, EPS8, EPSTI1, ERAP1, ERCC6L, EREG, ERF, ERMP1, ERN1, ERO1B, ERRFI1, ERV3-1, ESCO2, ESPL1, ESYT1, ETFB, ETFRF1, ETV3, ETV6, EVA1C, EVI5, EVL, EXD2, EXO1, EXPH5, EZH2, F11R, F2R, F3, F5, F8A3, FAAH2, FADS3, FAM107B, FAM111A, FAM111B, FAM117A, FAM117B, FAM135A, FAM151B, FAM153A, FAM222A, FAM228B, FAM43A, FAM53B, FANCA, FANCB, FANCC, FANCG, FANCI, FAR2, FARS2, FASLG, FBP1, FBXL3, FBXO43, FBXO5, FBXO6, FCAR, FCGR2A, FCGRT, FCHO2, FCMR, FCRL6, FEN1, FER, FERRY3, FGD4, FGD6, FGF18, FGF9, FGFBP2, FHIP1A, FHIP2A, FIBP, FIGNL1, FILIP1L, FIRRM, FKBP2, FKTN, FLNA, FLNB, FMN1, FMNL3, FNDC7, FOCAD, FOS, FOSB, FOSL2, FOXF2, FOXM1, FOXP1, FOXP4, FPR1, FPR2, FRMPD3, FRY, FTH1, FXYD5, FXYD7, FZR1, G0S2, G6PD, GAB2, GAB3, GABBR1, GADD45A, GADD45B, GADD45G, GALM, GALNT11, GALNT2, GALNT6, GANAB, GANC, GAPDH, GAPT, GARRE1, GASK1B, GBE1, GBP1, GBP3, GBP4, GBP5, GCA, GCM1, GCNT1, GCNT4, GDAP1, GDE1, GEMIN7, GFI1, GGA2, GGCT, GGH, GGT7, GGTA1, GIMAP2, GIMAP4, GIMAP6, GIMAP8, GINS1, GINS2, GINS3, GIPR, GIT1, GK, GK5, GKAP1, GLB1L2, GLCCI1, GLIPR2, GLMN, GLS, GLUD1, GLUL, GM2A, GMFG, GMNN, GMPS, GNA11, GNA12, GNAQ, GNAZ, GNG5, GNG7, GNGT2, GNL3, GNPNAT1, GNRH1, GOLGB1, GOLIM4, GPA33, GPAA1, GPAM, GPCPD1, GPI, GPR157, GPR160, GPR171, GPR183, GPR27, GPR84, GPRASP1, GPS1, GPT2, GPX1, GPX3, GRAMD1B, GRAMD2B, GRAP2, GRAPL, GRID2IP, GRK3, GRK6, GSAP, GSDMB, GSDMD, GSTM3, GTF2B, GTF2IRD2, GTSE1, GYG1, GYS1, GZF1, GZMA, GZMB, GZMH, GZMK, GZMM, H1-2, H1-3, H1-4, H1-5, H2AC13, H2AC14, H2AC17, H2AC19, H2AC20, H2AC21, H2AC25, H2AC7, H2AC8, H2BC12, H2BC14, H2BC15, H2BC26, H3-3B, H3C1, H3C11, H3C12, H3C13, H3C2, H3C7, H3C8, H4C11, H4C13, H4C15, H4C4, HABP4, HACD3, HACD4, HADH, HAL, HASPIN, HAVCR2, HBEGF, HBP1, HCAR2, HCAR3, HCFC1, HCFC1R1, HCK, HCST, HDAC1, HDAC10, HDAC4, HDDC2, HDIP1, HDLBP, HEATR9, HELLS, HEMGN, HENMT1, HERC3, HERPUD1, HEXIM1, HEY2, HGSNAT, HHEX, HIF1A, HINT2, HIPK2, HIPK3, HIRA, HIVEP3, HJURP, HK2, HLA-DMB, HMGB2, HMMR, HNMT, HNRNPA1L2, HNRNPLL, HNRNPU, HOMER3, HOOK1, HORMAD1, HOXB2, HPCAL4, HPF1, HPRT1, HPSE, HRH2, HROB, HSD17B10, HSF5, HSPA1A, HSPA1B, HSPA2, HSPBAP1, HTRA2, ICAM2, ICMT, ICOSLG, ID1, ID3, IDH2, IDI1, IDNK, IER3, IER5, IER5L, IFFO2, IFI16, IFI27, IFI27L2, IFI30, IFI35, IFI6, IFITM1, IFITM2, IFNGR1, IFNLR1, IFRD1, IFT25, IFT57, IGF1R, IGF2BP2, IGFBP3, IGFBP7, IGIP, IGK, IGLL5, IKBKE, IKZF3, IL10, IL12RB1, IL12RB2, IL13RA1, IL15RA, IL17RA, IL18RAP, IL1R1, IL1R2, IL1RAP, IL21R, IL23A, IL24, IL2RA, IL2RB, IL2RG, IL31RA, IL32, IL5RA, IL6R, IL6ST, IL7R, IL9R, IMMT, INCENP, ING1, INPP5A, INSR, INSRR, INTS3, INTS7, IPMK, IQCN, IQSEC1, IRAK3, IRF2, IRF2BP2, IRS2, ISCA1, ISG15, ISM1, ISOC2, ITGA1, ITGA6, ITGAL, ITGB7, ITIH4, ITPKB, IVNS1ABP, JADE3, JAK2, JAK3, JAKMIP1, JAM3, JCHAIN, JDP2, JHY, JMY, JUNB, JUND, JUP, KANSL1L, KATNB1, KBTBD11, KBTBD8, KCNA3, KCNE1, KCNH8, KCNJ15, KCNK5, KCTD12, KCTD17, KCTD9, KDM4B, KDM5D, KDM6B, KDM7A, KDSR, KEAP1, KIAA1549, KIAA1671, KIF11, KIF13A, KIF14, KIF15, KIF18A, KIF18B, KIF19, KIF20A, KIF22, KIF23, KIF24, KIF27, KIF2C, KIF4A, KIF5C, KIF9, KIFBP, KIFC1, KIR2DL3, KIR3DL3, KIT, KLF11, KLF12, KLF2, KLF3, KLF4, KLF5, KLF6, KLF7, KLF8, KLF9, KLHDC1, KLHDC4, KLHL15, KLHL3, KLHL5, KLKB1, KLRC1, KLRC2, KLRC3, KLRC4-KLRK1, KLRD1, KNL1, KNTC1, KPNB1, KRT72, KRT73, KRT83, KRT86, KYNU, LACTB, LAG3, LAIR2, LAMB3, LAP3, LARGE1, LASP1, LAT, LATS2, LAX1, LBR, LCK, LCLAT1, LCP1, LDAH, LDLRAD4, LDLRAP1, LEF1, LEO1, LETM2, LGALS3BP, LGMN, LIG1, LILRA5, LIME1, LIMK1, LIN9, LIPN, LLGL1, LLGL2, LMBR1L, LMNA, LMNB1, LMNB2, LONRF3, LRATD2, LRCH1, LRCH4, LRG1, LRP1, LRP2BP, LRP6, LRP8, LRRC2, LRRC23, LRRC25, LRRC37B, LRRC46, LRRC70, LRRCC1, LRRFIP1, LRRK1, LRRK2, LSM14B, LSM3, LSM4, LSMEM1, LSR, LST1, LTA4H, LTBP3, LTBR, LY6E, LY86, LY9, LY96, LYN, LYPD3, LYST, LZTFL1, MACF1, MAD2L1, MAFA, MAFB, MAK, MAL, MALT1, MAML2, MAML3, MANBA, MANEA, MAP1A, MAP3K1, MAP3K14, MAP3K3, MAP4, MAP4K1, MAP9, MAPK7, MAPK8IP3, MAPRE3, MAT2A, MATK, MAVS, MAZ, MB21D2, MBNL3, MBOAT7, MC3R, MCEMP1, MCM10, MCM2, MCM3, MCM4, MCM5, MCM6, MCM7, MCM8, MCOLN1, MCOLN2, MCRIP1, MCTP1, MCTP2, MED29, MEF2C, MEFV, MELK, MELTF, MEPCE, METTL16, METTL23, MFAP4, MGAT4A, MGAT5, MGME1, MICAL2, MICAL3, MICB, MICU3, MID2, MIMS2, MINDY1, MINPP1, MIS18BP1, MKI67, MLC1, MLF1, MLLT3, MMD, MMGT1, MMS22L, MNAT1, MND1, MNDA, MOB3B, MOK, MORF4L2, MOSPD3, MPEG1, MPHOSPH6, MPHOSPH9, MPP1, MPZL3, MRPL10, MRPL16, MRPL28, MRPL35, MRPL48, MRPL50, MRPL58, MRPS11, MRPS27, MRPS34, MRPS9, MRTO4, MS4A1, MS4A14, MS4A4A, MS4A6A, MS4A7, MSANTD2, MSC, MSH2, MSH5, MSN, MT1F, MT1G, MT2A, MTERF4, MTFR2, MTHFD1, MTHFD1L, MTHFD2, MTHFR, MTIF3, MTMR1, MTX2, MVB12B, MX2, MXD4, MXRA7, MYB, MYBL1, MYBL2, MYH3, MYH9, MYL6B, MYLIP, MYO1D, MYO3B, MYOF, MZB1, N4BP1, NAA50, NAAA, NABP1, NABP2, NACC1, NAF1, NAMPT, NANS, NAP1L1, NAP1L2, NAP1L3, NAXE, NBEAL2, NBPF12, NBPF15, NCAPD2, NCAPD3, NCAPG, NCAPG2, NCAPH, NCBP3, NCEH1, NCF2, NCF4, NCKAP1, NCR3, NCS1, NDC80, NDEL1, NDFIP1, NDFIP2, NDRG3, NDST1, NDUFA8, NDUFB10, NDUFB3, NECTIN3, NEDD9, NEFL, NEIL1, NEIL3, NEK2, NELL2, NEO1, NETO2, NEU1, NFAM1, NFATC1, NFATC2, NFIL3, NFKBIA, NFKBID, NFKBIE, NFKBIZ, NHEJ1, NIBAN1, NIBAN3, NIPAL3, NKG7, NLRC3, NLRC4, NLRP12, NLRP3, NME1-NME2, NME8, NMI, NNT, NOCT, NOD1, NOD2, NOMO1, NOP56, NOTCH1, NOTCH2NLA, NPC1, NPC2, NPDC1, NPL, NPTX1, NPTX2, NR1D1, NR1D2, NR1H3, NR2F6, NR3C2, NR4A1, NR4A2, NR4A3, NRARP, NRIP1, NSD2, NSUN7, NT5C3B, NT5DC2, NT5E, NTAN1, NTAQ1, NUAK2, NUBP2, NUCB1, NUDCD3, NUDT1, NUDT19, NUF2, NUP210, NUP37, NUP58, NUSAP1, NXF1, NXPH4, OAS1, OAS2, OAS3, OASL, OCRL, OGFRL1, OIP5, OLFML3, OLR1, OR2F2, OR52N4, ORC1, ORC6, ORMDL3, OSBPL7, OSER1, OSM, OSTF1, OTUD1, OTULIN, OVGP1, P2RX1, P2RX7, P2RY1, P2RY10, P2RY13, P2RY14, P4HA1, PABPC1, PABPC4, PACRGL, PADI2, PADI4, PAF1, PAICS, PAIP2B, PAK3, PALLD, PAPSS2, PAQR4, PARD6G, PARK7, PARP1, PARP12, PARP6, PARP9, PARPBP, PASK, PATJ, PATL2, PAXIP1, PAXX, PBK, PBX4, PCCB, PCED1B, PCF11, PCGF6, PCK2, PCNA, PCNT, PCYOX1, PDE2A, PDE7A, PDE7B, PDE8A, PDIA6, PDK4, PDP1, PDPK1, PDZD11, PDZD4, PELI1, PELI2, PER1, PER2, PER3, PEX14, PFDN5, PFKFB2, PFKFB3, PFKFB4, PFKP, PFN1, PFN2, PGAP1, PGGHG, PGM2L1, PGS1, PHACTR1, PHEX, PHF1, PHF20, PHGDH, PHLDA1, PHLDB3, PHLPP1, PHPT1, PHTF2, PICK1, PIEZO1, PIGA, PIGK, PIK3AP1, PIK3CA, PIK3CG, PIK3IP1, PIKFYVE, PILRA, PIM2, PIP4P1, PIP4P2, PITHD1, PITPNC1, PIWIL4, PKD2, PKMYT1, PKP2, PLA2G12A, PLA2G4A, PLA2G7, PLAAT4, PLAUR, PLCB1, PLCD1, PLCL1, PLD1, PLEKHA1, PLEKHA6, PLEKHF1, PLEKHG1, PLEKHJ1, PLK1, PLK2, PLK3, PLK4, PLPP1, PLPPR2, PLXDC2, PLXNA2, PLXNB2, PNP, PNPLA1, PNPLA8, PNRC1, POC1A, POGLUT2, POGLUT3, POLA1, POLB, POLE, POLE2, POLH, POLQ, POLR1C, POLR2E, POLR3E, POMK, POMP, POPDC1, POR, POU2F2, POU6F1, PPARD, PPFIBP2, PPIAL4A, PPIAL4G, PPIB, PPIF, PPIL4, PPIL6, PPM1F, PPM1K, PPM1M, PPP1CA, PPP1CB, PPP1CC, PPP1R10, PPP1R13B, PPP1R15A, PPP1R16B, PPP1R18, PPP2R2B, PPP2R5A, PPP3CB, PPP5C, PRAM1, PRC1, PRCP, PRDM2, PRDM8, PRDX2, PRDX3, PRDX5, PREP, PREPL, PREX1, PRF1, PRIM1, PRIM2, PRKACB, PRKAG2, PRKCA, PRKCD, PRKCE, PRKCH, PRKCQ, PRKX, PRMT3, PRMT9, PRNP, PRR11, PRR5L, PRRG4, PRXL2C, PSAP, PSAT1, PSD4, PSENEN, PSMA2, PSMA4, PSMA5, PSMA6, PSMA7, PSMB10, PSMB3, PSMB6, PSMB8, PSMB9, PSMD8, PSME1, PSME2, PTCH1, PTGES, PTMS, PTPN13, PTPN22, PTPN7, PTPRCAP, PTPRJ, PTPRN, PUDP, PUS10, PWWP2B, PXMP2, PYCARD, PYGL, PYGM, PYHIN1, PYM1, QPCT, QPCTL, QPRT, QSOX1, QSOX2, QTMAN, R3HDM1, RAB11B, RAB11FIP1, RAB20, RAB21, RAB27A, RAB31, RAB33A, RAB33B, RAB37, RAB3D, RABGEF1, RAC2, RAD23B, RAD51, RAD51AP1, RAD54L, RAD9A, RADX, RALB, RALGAPA1, RALGAPA2, RALGPS2, RARA, RASAL3, RASGEF1B, RASGRF2, RASGRP4, RASL11A, RASSF2, RBBP6, RBCK1, RBKS, RBM11, RBM45, RBMS2, RBPJ, RBSN, RCAN3, RCHY1, RCOR1, RDH10, RDM1, RDX, RELT, REPS2, RERE, RETREG1, RFC1, RFC2, RFC3, RFC4, RFC5, RFX2, RGCC, RGMB, RGPD3, RGPD4, RGS2, RHBDF2, RHOB, RHOBTB3, RHOH, RHOQ, RIC3, RIGI, RILPL2, RIMKLB, RIPK2, RIPOR1, RIT1, RLF, RLIG1, RLIM, RMI1, RMI2, RMND1, RNASE6, RNASEH2A, RNASET2, RND1, RNF115, RNF122, RNF13, RNF130, RNF139, RNF144A, RNF144B, RNF19A, RNF213, RNF24, ROCK2, ROGDI, RP2, RPA1, RPGR, RPL23, RPL28, RPL32, RPL9, RPLP1, RPS20, RPS27, RPS4Y1, RPTOR, RRM2, RRM2B, RRP8, RSBN1, RSPH4A, RSRP1, RTKN2, RTL5, RTP4, RUBCNL, RUNX3, RUVBL2, RXRA, RYK, S100PBP, S1PR5, SACK1D, SAE1, SAMD12, SAMD3, SAMD8, SAMD9, SAMD9L, SAP25, SAP30, SARS2, SASH3, SASS6, SAT1, SAT2, SBDS, SBF2, SBK1, SC5D, SCCPDH, SCD, SCD5, SCIMP, SCML1, SCPEP1, SCRIB, SCRN1, SDC2, SEC14L2, SEC22C, SEC62, SECTM1, SELENOK, SELPLG, SEMA4C, SEMA4D, SEMA6B, SERINC2, SERINC5, SERPINB10, SERPINB8, SERPING1, SERPINI2, SERTAD1, SESN1, SESN3, SESTD1, SETBP1, SETD7, SF1, SFMBT1, SFR1, SGK1, SGK3, SGMS2, SGO1, SGSH, SGTB, SH2B3, SH2D2A, SH2D3A, SH3BGRL3, SH3KBP1, SH3RF2, SH3YL1, SHCBP1, SHMT1, SHMT2, SHTN1, SIK1, SIK2, SIPA1L3, SIRPB2, SIRT1, SIRT2, SKA1, SKA2, SKA3, SKIL, SKP1, SLA2, SLAMF1, SLAMF6, SLAMF7, SLAMF8, SLBP, SLC11A1, SLC14A1, SLC15A2, SLC15A3, SLC16A10, SLC16A3, SLC16A6, SLC18B1, SLC19A2, SLC1A4, SLC1A5, SLC22A15, SLC22A23, SLC22A4, SLC25A1, SLC25A13, SLC25A19, SLC25A20, SLC25A33, SLC25A35, SLC25A37, SLC25A39, SLC25A4, SLC26A11, SLC27A2, SLC27A3, SLC2A3, SLC30A4, SLC31A2, SLC35A4, SLC35E1, SLC35F2, SLC36A4, SLC37A2, SLC38A10, SLC38A5, SLC40A1, SLC44A1, SLC49A4, SLC4A5, SLC51A, SLC60A2, SLC6A20, SLC7A1, SLC7A5, SLC7A7, SLC8B1, SLFN12, SLFN12L, SLFN13, SLFN5, SLN, SMAD7, SMAP2, SMARCAD1, SMC1A, SMC2, SMC3, SMC4, SMC6, SMCR8, SMIM14, SMOX, SMPD2, SMPDL3A, SMYD4, SNAI1, SNAPC1, SNED1, SNN, SNRPA, SNRPG, SNX10, SNX2, SNX30, SNX33, SNX5, SNX9, SOCS3, SOCS5, SOCS6, SOD2, SORBS3, SORL1, SORT1, SOS1, SOX4, SP110, SPAG4, SPART, SPATA31F1, SPATA6, SPATS2L, SPC24, SPC25, SPDYA, SPG7, SPI1, SPIB, SPINT2, SPN, SPOCK2, SPON1, SPON2, SPP1, SPRED2, SPRY1, SPRYD7, SPTLC3, SQOR, SRD5A3, SRGAP2, SRGAP2B, SRM, SRPK2, SRSF5, SRSF8, SSBP2, SSBP3, SSBP4, SSRP1, ST14, ST3GAL4, ST3GAL5, ST8SIA6, STAB1, STAM, STAP1, STARD5, STAT1, STAT5B, STIL, STK39, STMN1, STOML2, STRIP2, STRN, STX11, STX3, STX5, SULF2, SUMO2, SUSD4, SUV39H1, SUZ12, SV2C, SVIL, SVIP, SWAP70, SYDE2, SYK, SYN1, SYNE1, SYNE2, SYNM, SYPL1, TADA2A, TAF4, TAGAP, TALDO1, TAMALIN, TANC2, TAP1, TAP2, TAPBPL, TARP, TARS1, TARS3, TASL, TBC1D2, TBC1D2B, TBC1D30, TBC1D31, TBC1D8, TBC1D9, TBCB, TBCD, TBKBP1, TBL1XR1, TBX21, TBXAS1, TCEA3, TCF4, TCF7L2, TCP11L2, TCTN2, TDRKH, TEC, TEP1, TESK2, TESPA1, TET1, TET2, TEX14, TFDP1, TFPI, TGFBI, TGFBR1, TGFBR3, TGIF1, THAP2, THBD, THBS1, THEM4, THEMIS, THEMIS2, THOC6, THRA, TICRR, TIMELESS, TIMM10B, TIMM13, TIMP1, TIMP2, TIPARP, TJP2, TK1, TKFC, TLR4, TLR5, TLR6, TLR8, TM2D3, TM7SF3, TMEM106C, TMEM116, TMEM135, TMEM140, TMEM169, TMEM170B, TMEM208, TMEM231, TMEM243, TMEM25, TMEM250, TMEM253, TMEM38B, TMEM43, TMEM45B, TMEM50A, TMEM52B, TMEM63A, TMEM65, TMEM67, TMEM81, TMEM88, TMOD2, TMPO, TMPRSS3, TMSB10, TMT1A, TMTC4, TMX1, TMX4, TNFAIP2, TNFRSF10A, TNFRSF10B, TNFRSF10D, TNFRSF13C, TNFRSF14, TNFRSF17, TNFRSF21, TNFSF10, TNFSF13B, TNFSF8, TNFSF9, TOB1, TOGARAM2, TOM1, TONSL, TOP2A, TOPBP1, TOR1A, TOX2, TP53, TP53I11, TPCN1, TPGS2, TPK1, TPMT, TPST2, TPT1, TPX2, TRABD2A, TRAF3IP2, TRAIP, TRANK1, TRAPPC1, TRAPPC10, TREM1, TREML2, TRIB1, TRIB2, TRIB3, TRIM21, TRIM39-RPP21, TRIM44, TRIM59, TRIO, TRIP13, TRMT6, TROAP, TRPC1, TRPS1, TRPV2, TSC22D2, TSC22D3, TSEN15, TSEN54, TSGA13, TSHZ2, TSPAN13, TSPAN14, TSPAN17, TSPYL2, TTC19, TTC21A, TTC7B, TTC9, TTF2, TTK, TTLL12, TTN, TTYH3, TUBA1A, TUBB, TUBB6, TUBG1, TUFT1, TWF2, TXLNB, TXN, TXNIP, TYMS, TYROBP, TYW2, UBA7, UBAC2, UBASH3A, UBC, UBE2C, UBE2D1, UBE2E2, UBE2L6, UBE2T, UBL7, UBR2, UBXN11, UBXN8, UFM1, UGCG, UGT8, UHRF1, UNC119, UNC13D, UNC93B1, UNG, UPF3A, UQCC2, URM1, USP27X, USP28, USP5, USP53, USP6NL, USP9Y, UTY, VAMP5, VANGL1, VAV2, VCAM1, VCAN, VDAC1, VDR, VEGFA, VGLL4, VIPR1, VNN1, VPS25, VPS26B, VPS37C, VRK1, VSIG1, VSIR, VSTM1, VSTM2L, WDFY2, WDFY3, WDFY4, WDHD1, WDR47, WDR49, WDR62, WDR74, WDR76, WEE1, WIPF1, WIPI1, WNT10A, WNT7A, WWC3, XAF1, XBP1, XPNPEP2, XPO1, XPOT, XRCC1, XYLT1, YARS1, YBX3, YEATS2, YES1, YPEL2, YPEL5, YWHAQ, ZAP70, ZBED11, ZBED2, ZBP1, ZBTB10, ZBTB18, ZBTB20, ZBTB21, ZBTB24, ZC2HC1A, ZC3H12D, ZC3H6, ZC3HAV1L, ZCCHC14, ZCRB1, ZDBF2, ZDHHC21, ZDHHC23, ZDHHC7, ZEB1, ZFAND5, ZFHX3, ZFP28, ZFP30, ZFP36, ZFP36L1, ZFP36L2, ZFP64, ZFY, ZFYVE28, ZFYVE9, ZGRF1, ZIK1, ZMAT5, ZMYM2, ZMYM6, ZMYND15, ZMYND8, ZNF10, ZNF132, ZNF136, ZNF14, ZNF141, ZNF160, ZNF165, ZNF219, ZNF23, ZNF230, ZNF250, ZNF253, ZNF254, ZNF256, ZNF257, ZNF26, ZNF263, ZNF274, ZNF282, ZNF287, ZNF318, ZNF329, ZNF331, ZNF367, ZNF382, ZNF385A, ZNF395, ZNF420, ZNF43, ZNF432, ZNF438, ZNF44, ZNF461, ZNF470, ZNF483, ZNF493, ZNF506, ZNF516, ZNF529, ZNF532, ZNF549, ZNF550, ZNF551, ZNF555, ZNF567, ZNF568, ZNF570, ZNF571, ZNF582, ZNF583, ZNF587B, ZNF589, ZNF597, ZNF600, ZNF607, ZNF618, ZNF667, ZNF683, ZNF699, ZNF703, ZNF71, ZNF768, ZNF776, ZNF79, ZNF814, ZNF829, ZNF83, ZNF836, ZNF841, ZNF844, ZNF875, ZNF91, ZNRF1, ZSCAN16, ZSCAN18, ZSCAN21, ZSCAN22, ZSCAN5A, ZSWIM1, ZSWIM5, ZWINT, ZXDB, ZYG11B
